Paper: PMC13681323
Gene lists read by software from the paper's tables and supplementary files (Rummagene). Names were converted to human gene symbols, whatever the organism studied; row order is not kept.

Column: mmc1.pdf-0-Species; mmc5.pdf-9-Species
Genes (5): ERVFRD-1, ERVW-1, IRS2, SDC1, TEAD4
